Paper: PMC4416779
Source: Rummagene, which extracts columns of genes from supplementary tables. Genes are given as human symbols even where the study used another organism, and not in the table's order.

Column: pone.0125795.s003.xlsx-Sheet1-geneA_Symbol
Caption: located on the same chromosome, we obtained 270 SL pairs and 5660 non-SL pairs (**S1 Table**)  Neg noNeg list.(XLSX)  Click here for additional data file
Genes (268): HDAC8, SMARCAL1, PYGO2, NAP1L5, ZGPAT, ZCWPW2, GLYR1, ACTR6, SETD5, HDAC10, SMYD5, ARID1A, KDM6A, TDRD7, EHMT1, GMEB1, PHF7, PRMT2, CHD1, NSD2, ING2, TRDMT1, SETMAR, MTA2, DNMT3B, KDM4B, JARID2, MPHOSPH8, PHF5A, SMARCD3, HDGFL2, ARID4B, TSPYL1, RCOR2, PRMT1, ARID3A, KDM6B, NCOR1, SP140, TADA2B, RBBP4, SNAPC4, SETDB2, TRERF1, RSF1, CBX3, DEAF1, ZCWPW1, TADA2A, MBD2, SETD4, MGMT, PRMT6, PHF23, SMARCC2, SETD1A, KDM3B, HDAC4, ACTR5, SIN3B, BRD3, INO80E, KDM4D, JMJD1C, DNMT1, SP140L, SRCAP, ACTL6A, CBX2, ING1, BPTF, KDM4C, SMARCE1, TDRD5, PHF20, BRPF3, MBD3, SP100, MUS81, CXXC1, PHF14, HDAC9, CHD8, CBX6, ZMYND8, HAT1, HDAC5, ZMYND11, ATAD2B, MBD4, PRMT7, TDRD6, ARID3C, PHF13, SND1, PWWP2B, MBD5, NAP1L4, DMAP1, PRDM2, MSL3, CHD5, INO80, KDM3A, PRDM10, PHF10, ATAD2, SMYD1, ARID1B, PRDM11, MLLT10, PTTG1, KDM2B, RUVBL1, BRD7, DMTF1, DPF1, PHRF1, BLM, MLLT6, ING4, HDAC7, JMJD6, ASH1L, ACTL6B, JMJD8, ATF7IP2, CHD7, MECP2, RERE, WDR11, PHF1, PHF19, SMARCA4, PHIP, MORF4L1, INTS12, HDGF, SMARCD1, PRDM12, TSPYL4, SETD7, DNAJC2, TAF1L, HP1BP3, KDM4A, PWWP2A, BRPF1, EZH2, SMYD2, HDAC3, ING3, PBRM1, SMARCD2, ITIH4, ARID5B, PWWP3B, EHMT2, CBX1, MYSM1, MIER1, SETD3, BAZ2B, ATF7IP, SMARCA5, ING5, DOT1L, RUVBL2, ACTR8, SHPRH, HDAC11, PHF20L1, SETD2, BRD2, CHD4, TP53, TXNDC9, EP400, CDC5L, DNAJC1, CBX7, CHD2, KDM1B, INO80D, JMJD4, MSH6, MTF2, NSD3, ASH2L, KDM2A, CHD9, TRIM33, PRMT3, BRD8, PRMT9, TAF1, PRDM16, SMARCC1, TP53BP1, SMYD3, ARID3B, TRRAP, PHF12, PTEN, PHF3, KDM5A, RBBP7, SP110, RCOR3, ARID2, FBXO10, KDM1A, KAT2B, TCF20, PHF6, FBXO11, MBD1, PRDM5, CHD6, TCF19, CBX8, HDAC2, PRDM15, KMT5B, TDRD3, KRAS, CECR2, TSPYL5, TERF1, TSPYL2, BRD9, BAZ2A, HDAC6, SIN3A, KMT5A, ARID4A, CDYL, PRDM4, NAP1L1, SMARCAD1, SMNDC1, BRD4, PSIP1, BDP1, KAT2A, MTA1, KMT5C, SMARCA2, PHF2, CBX4, PRDM1, TERF2, NCOR2, CHAF1B, MECOM, BRWD1, DPF3, MIER3, SETD6, PHF11, INO80C, PRDM8, BAZ1A, SUV39H2, UHRF2, PHF8, SETD1B, EP300

Column: pone.0125795.s003.xlsx-Sheet1-geneB_Symbol
Caption: located on the same chromosome, we obtained 270 SL pairs and 5660 non-SL pairs (**S1 Table**)  Neg noNeg list.(XLSX)  Click here for additional data file
Genes (711): STK32A, KIF19, GDF7, SRGN, CAD, MAP2K1, DIRAS3, RUVBL1, SLC9A8, SGCA, P4HA3, TOX2, DLC1, CARS2, H2AC21, COL25A1, KCNE1, PSMB5, LMLN, SS18, ZNF559, CD55, CTAG2, TBPL1, NT5C, BCAS2, EME2, LCE1B, ZNF623, CYP46A1, DTYMK, FOLR3, ZNF317, VWA5A, LILRA3, ADAM7, XIAP, ARPC3, CASP3, ATRX, ZNF764, METTL2A, TOP1, EEF2, HLX, STX4, CA1, RPS16, SOD3, EEF1A2, GRK1, ODAD1, TIGD2, FANCD2, PLPP3, FSD1L, H3C6, RASSF2, MORF4L2, PSMA2, ADRB3, PRSS8, RPL7, CFB, FBXW2, EIF3G, SGPP1, PPA1, MMS22L, TREX2, ZNF442, TTC31, PLSCR4, INSL4, IDH2, MCM5, TTC27, TACSTD2, LYRM4, WASHC5, PA2G4, CDC42EP5, THOC1, BICD2, RAB9A, SLC35A2, ANAPC4, RAB1A, H2BC14, ZBTB48, CAMK1G, NSUN5, GEMIN5, TFEB, MYL5, PIGB, CSE1L, NFE2L3, VWCE, YY1, HKDC1, BRIX1, FXYD1, CDCA4, PPP2R5E, LMO7, SMARCD2, KARS1, PSMD3, PRPF3, TPST2, MTMR6, ZNF17, ZNF80, ZC3H13, SMU1, ID1, DCLRE1A, ERCC1, THBD, CUX2, KLF16, STS, SLC25A18, ETV3, IL2, TAMALIN, FOXRED2, YPEL1, NRTN, MELK, SMARCA1, ZNF124, NUP93, MAGEA9, WRN, KAT5, MDC1, RAD52, OSBP2, SAMD4B, HES6, P2RY4, MYO3B, CCT3, TMEM33, GMEB2, SUV39H1, NUDT4, PANK2, STEAP3, PTRH1, AGK, SETD2, SLC22A12, NONO, SLC4A8, PRPF19, ACTL6B, ATL1, ZNF517, TTC17, GTPBP8, PTPA, RHOB, FUT9, POLH, IBTK, XIRP2, RPL17, ETNK2, ATP6V1G1, ASTL, MXI1, LIN54, AP1G1, TUBB3, SIX6, UBB, PPM1D, MAP6, LIG1, ZNF451, EIF2AK3, CCT7, ZNF142, HOXA13, GSK3A, LRRC25, BLOC1S1, MFHAS1, NAB1, IREB2, OR51V1, PIK3CB, NAP1L4, CRYAB, MSH3, RPL19, PSMB6, SURF4, TRIM24, OVCH1, NUP98, TUBB, PCNA, WNT7B, CNOT6L, NPR2, ADAP2, ZNF672, WWOX, HOXD4, HDAC5, ZNF496, PLK1, KPNA6, ZFP1, H2BC15, ABAT, PLEK2, CSK, HES5, PKNOX1, GTF2F1, AKIRIN1, PPP1R7, DBI, CLUL1, S1PR5, ZNF121, GCKR, OXTR, ABTB1, KCNQ3, RHOG, SUPT16H, SYT16, ACTR5, NAPG, DUSP16, ANAPC2, NFIL3, RREB1, BEND6, TRIM8, GPR52, CD83, NXF1, CILK1, EIF5B, CLEC4C, BANF2, TRAF6, STK3, BST2, OR1D2, NOTCH1, IRS1, DCTN1, NAPA, VPS25, NHEJ1, SLC39A3, PXN, YME1L1, CHAF1A, STX12, DPF2, CORT, PSMD1, FIS1, NR1I3, SNRPD2, DNASE2B, RPL37A, EYA4, POM121L12, SHC4, ZNF181, ZNF560, GPR162, PSMC4, B2M, H3C4, POLR2L, WFDC8, RAMP1, ZNF74, SYT4, GPC3, PPP3CA, RPL12, ZNF165, TUBA1A, MYBPH, RFC1, PCDH1, BOLA1, H2AC18, KPNA3, NXT2, F2RL3, ESRRG, RANGRF, TXNDC11, RRM1, GIT2, KLF6, HECTD3, CBX6, OLIG2, KHSRP, PPP1R15A, EPX, PSMC2, AGAP3, BMAL2, NUMA1, RPL37, USP10, RPL14, NDN, GEN1, NT5M, ENSA, MUC2, ZNF248, POLD2, CIDEC, RASL10A, TERF2, PYCR2, AKNA, PKMYT1, SNRNP200, NEDD8, TRMT6, SMARCA2, DNM2, TMEM147, BRSK1, DHX57, ARL5B, HSPE1, PNPLA4, UBR4, DDB2, OR2H1, TPD52L1, CCNL1, ALDH2, PCNX2, GGH, TNNI3, STAB2, MECP2, H3-3B, APOC3, MCM3, LRRC55, MDFI, ALDH3B1, SERP1, ATF6B, RPL4, RBBP8, UBAP2L, SNRPA1, HACD3, AKR1B1, MC4R, PLEKHH1, COCH, FNTB, ATXN7L1, MSRB2, PSKH2, SLC17A9, GALR1, CEP170, EIF2B3, DOCK3, STIL, SNW1, KRT7, CEBPD, PCBP2, KISS1R, DDR1, MRGPRX1, KIAA0319L, GNA15, STAG3, VCP, ZNF83, REG3G, CDK5RAP2, VEZF1, NFYC, RPS11, IFIH1, CLU, ADAT2, GRAMD2B, POLM, FBH1, HS3ST4, PRDX3, RBMX, HIC1, CREBBP, HELLS, ATXN3, APOE, RGS11, ZNF263, POLD1, RPS27L, PBX3, MUCL3, FBXL6, ZNF688, RFTN1, PHF11, EIF6, GPRC6A, SMC2, COPZ1, POLR3K, MAK, RPL36A, F7, SLC25A6, AURKB, ZNF133, CBX4, PSMB3, RPA1, B3GNT4, PTPRF, FURIN, NPM1, ZNF136, MAGEA12, RPP25, EDN1, CPPED1, CYP27C1, PCK1, PRKCB, SOCS1, RPS19, ACP1, PAFAH1B3, ZNF337, RAB4B, DYRK2, RPL18A, BEGAIN, DEPDC4, GNAS, RPL35, CER1, ERCC6L, DUS3L, TFDP1, TFR2, SFPQ, SOS2, DAXX, RPS27A, RHOQ, LLGL2, SUPT5H, ZNF660, MMS19, CYB5R3, TFB1M, LANCL1, TEX11, ELK4, RUNX1T1, CEBPG, WRNIP1, F2RL2, SDHC, RPS3, CDC7, ARIH1, INO80, CTU1, EZR, EIF4E3, HBP1, GLIS1, PRR5, PIGN, ZNF202, PSMB2, ENO2, TRIM15, TFDP3, RNFT1, PNN, FANCG, OR10A5, KIF18A, OR52B6, TAF6, FBXW7, PPM1M, PPP2CB, SRP9, OR3A1, DDB1, SUB1, SLC4A2, BUB1B, CDK12, AXL, ECM1, ZNF45, PCLAF, DSTN, CNPY4, INSM1, TWIST1, GRPR, AURKA, FASTKD4, BOP1, ZNF620, CSGALNACT2, BRD10, SLC36A1, MBP, FSHR, FOXD3, GTF3C4, JPH4, ZNF358, PALMD, RGS18, SFTPC, MMP23B, CLIP4, DCAF17, JMJD4, RBM10, DPP9, ZNRF4, ERCC4, USP1, PIWIL4, TCF20, SNAPC3, H1-5, TRIP6, RAB5A, PEX13, FOXL2, MXD1, RPL23A, PLA2G7, MAPRE1, MCM2, CLK2, TOPBP1, LUC7L3, PRPF31, HAGHL, CENPU, PELP1, MARK2, OPN4, POLR1G, PPP2R2A, DNAJB9, COL4A1, TRPC4AP, SVIL, NTHL1, MAP3K1, NDUFS7, HUS1, KMT5A, TBC1D8, CFL2, H2AC13, NDUFA13, KDM5B, RAB3GAP2, RPS15A, MTA2, SAE1, RPS14, CDC37L1, MAP3K6, MTCP1, SOX10, ZFP37, TTL, C1GALT1, HSPA5, ZC3H15, CDYL, TOMM70, CDC40, GP9, CUL5, PTPN13, SF3A2, ZNF606, INS, CXCL12, DYDC2, TEX15, ZNF154, TIMELESS, WDR48, PCBP1, ANKMY1, PLA2G2C, DMAP1, IFT57, HEATR6, OR1A1, MED31, OR4K17, PSMA3, RAMP3, FOXF1, AKAP8L, POLB, IRF6, TAF1, TSPAN33, CSNK2B, USP39, CDC25C, ZNF444, SGIP1, ZNF90, DCAKD, SSRP1, CWC22, MTNR1A, BRAF, USP7, RHOH, INSR, GSTCD, PEX16, MSH2, TMEM209, EIF4A1, ZNF592, RXFP1, ANXA7, GCLC, CD164L2, ZFP82, YWHAE, PARN, SMARCC1, SRCAP, TONSL, ZNF771, DNAJC12, UBE2Q1, CHCHD2, RAP2C, DHX38, POLR2K, RHOD, ADAM10, H4C7, CDK2, ZIM3, OPRL1, ADAM32, JAG2, RFC4, RPRD1A, ALMS1, ATF4, DDX23, GPRC5C, ESPL1, PSMB4, POU3F3, FGF7, MAFF, RPL18, PFDN6, ANAPC10, SNX22, NFIX, ARF5, ST6GALNAC3, BRD9, ACBD5, RAD23B, ZNF654, ATP2B1, CCND2, HMX1, CDC42BPA, HOXC9, LTK
